Source: Rummagene, which extracts columns of genes from supplementary tables. Genes are given as human symbols even where the study used another organism, and not in the table's order.

Genes (18): HELLS H2BC4 JMJD6 RNF44 NR2C1 NTHL1 RNF11 KLF4 GCDH SNF8 MYT1 SUFU H2AX TBX15 MSH2 BAG3 SCAND1 PHF5A
Column: cancers-13-02094.nxml--A
Caption: significant candidate regulons highlighted, with JMJD6 as the top-ranking enriched regulon (p = 0.002; **Table 2**)  Univariate cox regression analysis for regulons enrichment. Top ten genes are listed for the (A) UTA and (B) EMC cohortsHugo SymbolJMJD6MYT1PHF5ANTHL1SNF8SCAND1RNF11NR2C1SUFURNF44MSH2KLF4HELLSBAG3GCDHTBX15H2AFXHIST1H2BC

Paper: PMC8123677
